Gene lists read by software from the paper's tables and supplementary files (Rummagene). Names were converted to human gene symbols, whatever the organism studied; row order is not kept.

Genes (144): ABCC10, ABHD11, ADORA2B, APBB3, ARHGAP39, ARL9, ATP6V0A1, ATRX, B3GNT5, BDH2, CALML4, CBLL2, CCAR2, CD109, CD200, CERS5, CHRNB2, CHTF18, CPA6, CRYAA, CXCL11, CYP24A1, CYTL1, DDAH1, DDO, DDX3X, DDX59, DEFB1, DIAPH2, DNAJB12, DSTYK, E2F6, EDIL3, EFEMP2, EHBP1, ELANE, ELAVL3, ESCO1, FAS, FBLN2, FPGT-TNNI3K, FRAT1, FZD1, GABRD, GCFC2, GHSR, GK, GLS, GNG4, GNS, GPR37L1, GPRC5A, GPX3, H1-5, HDAC10, HDAC8, HLTF, HPCA, HSD3B1, HSPA4, IFNA8, IKZF3, IL10RB, ILDR1, IRF4, KCNJ8, KRT1, KRT3, KSR2, LBR, LGMN, LIMD1, LOXL1, LRCH4, MAGEF1, MAP3K13, MAP3K2, MAP3K4, MAT1A, MAX, MCTP1, MDK, MLST8, MPP2, MRGPRD, MS4A2, MYO1B, NODAL, NOSTRIN, NUB1, OR1A2, OR51V1, OR52A5, P2RY6, P3H2, PAX9, PCDHGC5, PCLO, PDE3B, PEBP1, PHKG1, PITPNA, PLA2R1, PLPP4, PMP2, PPP1R12A, PRKAR2B, PSME2, RAB15, RAB34, SCG3, SCN1B, SEC22C, SEPTIN3, SGCB, SHOX, SIRT7, SLC12A5, SLC1A1, SLC29A3, SLC34A2, SLC5A3, SP4, SSX2B, SSX3, SSX7, ST8SIA1, STRN4, STX3, SYK, SYT1, TACR2, TEX14, THBS4, TMOD3, TRERF1, TUBA3C, UBE2U, ZBTB16, ZNF442, ZNF621, ZNF701, ZNF791, ZNF799
Column: mmc2.xlsx-Table_S1-Table_S1_Pooled_shRNA_screen_analysis_to_identify_genes_selectively_required_for_the_proliferation_of_MYC_overexpressing_cells_Related_to_Figure_1

Genes (146): A4GALT, ABCC10, ADAM21, ADAM32, ADAM7, ADORA2B, AGO2, APBB3, ARF5, ARL9, ASGR1, ATP6V0A1, ATRX, B3GNT5, BCL11A, BOK, CACNA2D4, CBX3, CD47, CD8A, CERS5, CHI3L2, CHTF18, CPA6, CWC15, CYP17A1, DDX3Y, DIAPH2, DNAJC16, EDIL3, EHBP1, EIF6, ELANE, ERVW-1, ETV2, FAS, FBLN2, FGFR2, FPGT-TNNI3K, FRAT1, FZD10, GBA2, GLRX2, GLS, GNG4, GPR150, GPR37L1, GPRC5A, GPX3, GREB1, GRK4, HDAC10, HDAC6, HLTF, HNRNPH2, HSD3B1, HSF2BP, HYAL3, IFNA5, IFNA8, INPP5F, IRF2BPL, IRX5, ITGAV, JADE3, KCNJ8, KCTD3, KPNA6, KRT3, LASP1, LIFR, LILRB1, MAP3K13, MAX, METTL14, MFN1, MPP2, MRGPRD, MRM2, MS4A2, MS4A8, MSX2, NCLN, NFATC4, NFIC, NHLH2, NODAL, NR2E1, OMP, OR1B1, PARP10, PAX9, PCLO, PDXP, PGM1, PHPT1, PITPNA, PNLIPRP1, PPP1R12A, PRDX4, PREX1, PRKAR2B, PROCR, PRODH, PSIP1, PYHIN1, RAB15, RAPSN, RAX2, RFPL1, RNASE8, RNASEL, RNF24, RPL36A-HNRNPH2, SAMD4B, SEC23B, SEC61G, SEPTIN3, SGCB, SIRPA, SIX6, SLA, SLC1A1, SLC22A1, SLC26A6, SLC27A2, SLC34A2, SLC5A3, STRN4, SYT13, TACR2, TBXAS1, TEX14, THNSL1, TPO, TRERF1, TRIM48, TYW1, UBOX5, VLDLR, WWOX, ZBTB16, ZNF185, ZNF443, ZNF564, ZNF799
Column: mmc3.xlsx-Table_S2-Table_S2_Pooled_shRNA_screen_analysis_to_identify_genes_selectively_required_for_the_proliferation_of_the_cells_with_the_highest_MYC_signature_score_Related_to_Figure_1

Genes (112): ACSM3, ACTL8, ADAM19, ADTRP, AHSA1, ANKHD1-EIF4EBP3, AP1S3, APP, ARHGDIB, ASB13, ASB9, BAZ1A, BCHE, BLNK, C3, C5orf58, CCDC141, CCL5, CD86, CD9, CDCA7, CDK6, CGA, CKAP4, CSTA, CT45A2, CTSS, DNAJA1, DNAJC12, DYRK2, EEPD1, ENTPD1, EPB41L2, EPOP, ERCC6L, F2R, FABP5, FABP6, FAM216A, FCMR, FEZ1, FLNB, FXYD5, GALNT1, GEM, GEMIN6, GOLGA7B, HBE1, HK2, HLA-DMA, HLA-DMB, HLA-DPA1, HLA-DQA1, HLA-DRA, HLA-DRB1, HLA-DRB5, HMGN5, HSP90AA1, HSPA4L, HSPA8, HSPE1, HSPH1, IFI44, IFIT1, IFIT3, IL13RA2, IL32, JAZF1, KHDRBS3, LAPTM5, MACC1, MGAT4A, MYB, MYC, MYO10, NAA11, NCKAP1L, OLAH, OLR1, PAGE1, PDLIM1, PLEK, POLR3G, PON2, PRDX1, PRSS1, PTN, RASSF6, RETREG1, RGS1, RIOX2, RUBCNL, S100A11, SELL, SEPTIN1, SEPTIN9, SERPINE2, SH3BP5, SKAP1, SLC18B1, SMS, SMYD3, SNX10, SSX4, SSX4B, STXBP6, TAGLN2, TEX19, TFRC, TKTL1, TMT1A, TNIP3
Column: mmc4.xlsx-Table_S3-Unnamed_1

Genes (781): A1BG, A4GALT, ABCA7, ABCB8, ABCD1, ABHD17A, ABHD8, ABT1, ABTB1, ACADS, ACD, ADM, ADM2, ADM5, ADORA2A, AGFG2, AGT, AGTRAP, AKNA, ALDH16A1, ALDH2, ALDH4A1, ALG12, ALKBH7, ALOX5, AMDHD2, AMH, AMPD3, ANAPC11, ANAPC2, ANKRD11, ANKRD13D, ANKRD39, ANO8, AP2A1, AP5Z1, APBA3, ARF1, ARHGAP33, ARHGAP4, ARHGAP45, ARHGAP9, ARHGDIA, ARHGEF1, ARHGEF18, ARHGEF19, ARID3A, ARID3B, ARID5A, ARL6IP4, ARRDC1, ASB16, ASB6, ASMTL, ASPSCR1, ATAD3A, ATAD3C, ATF5, ATG101, ATG4D, ATN1, ATP2A3, ATP5F1D, AURKAIP1, B3GAT3, B4GALT7, BAD, BBLN, BCR, BEST1, BEX2, BEX4, BLK, BLVRB, BOLA2, BORCS6, BORCS8-MEF2B, BRAT1, BRD3, BRD4, BRSK1, BSG, BST2, BTBD2, C11orf68, C12orf57, C19orf25, C19orf47, C1orf35, C21orf58, CACFD1, CACTIN, CAPN1, CAPN10, CAPN15, CAPS, CARD11, CASKIN2, CBS, CBX4, CBX8, CCDC124, CCDC22, CCDC57, CCDC78, CCDC88B, CCDC9, CCL3, CCL3L3, CCND1, CCS, CD151, CD320, CD70, CDC34, CDK2AP2, CDKN1A, CDKN2D, CDT1, CEBPB, CEL, CEMIP2, CENPM, CFAP410, CHAC1, CHCHD5, CHERP, CHI3L1, CHLSN, CHPF, CHPF2, CHST12, CHTF18, CIAO3, CIC, CLCN7, CLDN14, CLDN15, CLEC2L, CNTNAP1, COL7A1, COLEC11, COMMD5, COMT, COMTD1, COPE, COQ8B, CORO1A, CORO6, CORO7, COX8A, CPLANE2, CPNE2, CPSF1, CPTP, CRACR2B, CTAG1A, CTAG2, CTBP1, CTDSP1, CTIF, CTNNBIP1, CTSD, CYB5D2, CYBA, DAPK3, DCAKD, DDAH2, DDIT3, DDIT4, DDR2, DDX51, DECR2, DEF8, DERL3, DGCR6L, DGKD, DHRS13, DHX58, DMPK, DMWD, DNAAF1, DNAJB2, DNLZ, DNPH1, DOK1, DPM3, DPP7, DRAP1, DUS3L, DVL2, DYNC2I2, E2F1, E4F1, ECI1, EEIG1, EHBP1L1, EIF4EBP1, ELL, ELOB, EMC10, ENDOV, ENO3, EPN1, EPOR, ERN1, ESRP1, ESS2, ETFB, ETV4, EXOSC4, EXOSC5, FAAP20, FAM117A, FAM131A, FAM167A, FAM174C, FAM193B, FAM3A, FAM89B, FASN, FASTK, FBRS, FBXL6, FBXO27, FBXW5, FBXW9, FCHO1, FDX2, FHIP1B, FICD, FKBP2, FKBP8, FLNA, FLYWCH1, FLYWCH2, FMNL1, FRMD8, FURIN, FZR1, GAA, GADD45A, GADD45B, GADD45GIP1, GALK1, GAMT, GATD1, GCHFR, GFER, GGT1, GHDC, GIGYF1, GIPC1, GLI4, GLYCTK, GMEB2, GNB2, GNPTG, GPAA1, GPR137, GPR171, GPS1, GPT2, GPX1, GRN, GTPBP6, GUK1, H1-0, H1-10, H2AC13, H2AC18, H2AC19, H2AC6, H2AJ, H2AX, H2BC17, H2BC26, H3-3B, H3C10, H4C14, HACL2, HAGH, HAGHL, HCFC1R1, HDAC10, HDAC5, HDHD3, HEG1, HEXIM2, HPS6, HRAS, HS1BP3, HSPB1, HYAL2, HYAL3, IDUA, IFI27L2, IFI35, IFT140, IGFLR1, IGLL5, IGSF8, IKBKG, IL23A, IL27RA, IL4I1, IMPA2, INHBE, INPP4A, INPP5J, INTS1, IRAK1, IRF2BP1, IRF2BP2, IRF4, IRF7, IRS1, ISG15, ISG20, ISL2, ISOC2, ISYNA1, ITGA3, ITGB5, ITGB7, ITM2C, JDP2, JSRP1, JUN, JUNB, JUND, JUP, KATNB1, KCTD13, KDM4B, KHK, KIAA0930, KIAA2013, KIF18B, KIF21B, KLC2, KLF16, KLHL21, KMT5C, LAGE3, LAMTOR4, LAT, LEMD2, LGALS1, LILRB4, LIN37, LIN7B, LMF2, LONP1, LRCH4, LRP10, LRRC14B, LRWD1, LSM14B, LSR, LTBP3, LTBP4, LUC7L2, LZTS2, MAD1L1, MAFF, MAFG, MAN2B1, MAP1S, MAP2K7, MAP3K10, MAPK12, MAPK8IP3, MARCHF2, MBD3, MBD6, MBOAT7, MBP, MCOLN1, MCRIP2, MED16, MEF2B, MELTF, MFSD12, MGAT2, MGRN1, MID1IP1, MIDEAS, MIF, MIGA2, MKNK2, MLLT1, MLST8, MNT, MON1B, MPG, MPND, MPST, MRPL4, MRPL41, MRPL55, MST1, MTLN, MVB12A, MVD, MXD3, MXD4, MYADM, MYEOV, MYH14, MZF1, MZT2A, MZT2B, NAA38, NAB2, NACC1, NAGLU, NAGPA, NAT14, NCDN, NCK2, NCOR2, NDOR1, NDUFA11, NDUFB7, NDUFC2, NDUFS7, NECAB3, NELFB, NFATC4, NFE2L1, NFIX, NFKBIL1, NIBAN1, NINJ1, NOC4L, NPEPL1, NPHP4, NR1D1, NR1H2, NSUN5, NT5C, NT5M, NTHL1, NUBP2, NUCB1, NUDT1, NUDT8, OAZ1, OGFOD2, ORAI1, OXLD1, P2RY11, PABPC1L, PACS2, PAOX, PARD6A, PARP10, PAXX, PBXIP1, PCED1A, PCK2, PCNX3, PER1, PEX16, PEX39, PEX5L, PFKL, PGAP6, PGLS, PGP, PHC1, PHF1, PHLDB3, PHPT1, PHRF1, PIGQ, PIK3CD, PIM3, PIN1, PIP5K1C, PIP5KL1, PKD1, PLCXD1, PLEKHA4, PLEKHH3, PLEKHM2, PMM1, PNKP, PNPLA2, POLD1, POLD4, POLR2L, POLRMT, POU6F1, POU6F2, PPCDC, PPDPF, PPFIA3, PPP1R12C, PPP1R15A, PPP1R26, PPP2R3B, PPP6R2, PRICKLE3, PRMT2IP, PRR14, PRR5, PRSS8, PRXL2B, PSMB10, PSMG3, PSTPIP1, PTOV1, PTP4A3, PTPN23, PUS1, PXDN, PYCR1, PYGB, QTRT1, RAB11B, RAB11FIP3, RAB43, RAB4B, RABAC1, RAD23A, RALGDS, RALY, RASSF1, RAVER1, RBCK1, RBM42, RECQL4, REEP4, RELL2, RENBP, REXO1, RGL2, RGS14, RGS3, RHBDF2, RHOT2, RNASEH2C, RND3, RNF122, RNF126, RNF166, RNH1, RNPEPL1, ROMO1, ROR2, RPLP1, RPP21, RPP25L, RPS19BP1, RPS28, RPUSD1, RTL8A, RUSC1, S1PR2, SAC3D1, SAMD4B, SART1, SBF1, SCAF1, SCAMP4, SCN4A, SCO2, SCRIB, SCRN2, SCYL1, SDC1, SDF2L1, SELENOM, SERPINH1, SESN2, SF3A1, SF3A2, SGSH, SGSM3, SGTA, SH2B1, SH2B2, SH2D3A, SH2D3C, SH3GL1, SH3RF3, SHARPIN, SHMT2, SIAH2, SIRT6, SIRT7, SIVA1, SLC10A3, SLC12A8, SLC16A3, SLC1A5, SLC25A22, SLC25A25, SLC25A39, SLC25A6, SLC2A4RG, SLC2A8, SLC37A1, SLC38A10, SLC38A12, SLC39A4, SLC3A2, SLC4A2, SLC52A2, SLC66A1, SLC6A9, SLC7A5, SMDT1, SMIM29, SMOX, SMPD1, SNAPC2, SNTA1, SNX8, SOX12, SP2, SPATA20, SPATC1L, SPHK2, SPPL2B, SPSB1, SPSB3, SQSTM1, SREBF1, SSNA1, ST6GALNAC4, ST6GALNAC6, STC2, STK32C, SYTL1, TAB1, TAGAP, TBC1D16, TCEA2, TEAD4, TECPR1, TEDC2, TEF, TELO2, TEPSIN, TESK1, TFEB, TFPT, THAP3, THAP7, TICAM1, TIMM13, TIMM17B, TIMM23B, TIMP1, TJAP1, TJP1, TK1, TLE6, TM7SF2, TMC6, TMC8, TMED1, TMEM115, TMEM129, TMEM134, TMEM150A, TMEM175, TMEM222, TMEM250, TMEM79, TMEM9, TMUB1, TMUB2, TNFRSF14, TNIP2, TNK2, TOLLIP, TP53I13, TP53INP2, TPRN, TRABD, TRADD, TRAF2, TRAPPC5, TRAPPC6A, TREX1, TRIB3, TRIM11, TRIM8, TRMT2A, TRPM2, TRPM8, TSC22D3, TSC22D4, TSLIG3C, TSPAN17, TSPOAP1, TSPY8, TSR3, TSSC4, TUBB3, TUBB6, TUBGCP6, TWF2, UBALD1, UBALD2, UBE2QL1, UBXN6, UCKL1, ULK1, UPK3BL1, UPP1, UQCC3, VAC14, VCY, VPS18, VPS51, WBP1, WDR13, WDR24, WDR72, WDR81, WDR83, WDR90, WHRN, WIZ, WNT10A, XAB2, XKR8, XRCC1, XYLT2, YIF1B, YIPF2, YJU2B, YPEL3, ZACN, ZBP1, ZBTB12, ZBTB17, ZBTB48, ZBTB7B, ZC3H3, ZCCHC3, ZDHHC12, ZDHHC8, ZER1, ZFP36L1, ZFPL1, ZFTRAF1, ZFYVE28, ZGLP1, ZGPAT, ZMIZ1, ZNF213, ZNF282, ZNF335, ZNF358, ZNF362, ZNF408, ZNF414, ZNF428, ZNF446, ZNF512B, ZNF513, ZNF552, ZNF574, ZNF593, ZNF598, ZNF646, ZNF653, ZNF687, ZNF688, ZNF707, ZNF768, ZNF787, ZNRD2, ZSCAN18, ZYX
Column: mmc4.xlsx-Table_S3-Unnamed_8

Genes (41): ACTL8, ALOX5, ARHGDIB, CALD1, CASP1, CBFB, CD9, CDK6, CKAP4, CORO1B, FABP6, FBXO6, FLNB, GPD1L, GSTT1, HBA1, HBD, HK2, HLA-DPB1, HLA-DQA1, HLA-DRA, HLA-DRB1, HLA-DRB3, IRF7, IRF9, ISG20, MAN1C1, MYC, MYL9, PDLIM1, PIP5K1B, PLEK, PLPP6, RAB3B, RIOX2, SERPINB9, SHTN1, TSPAN3, USP18, VCY, VTN
Column: mmc5.xlsx-Table_S4-Unnamed_1

Paper: PMC10952034
